Paper: PMC11295574 (part 12 of 13)
Gene lists read by software from the paper's tables and supplementary files (Rummagene). Names were converted to human gene symbols, whatever the organism studied; row order is not kept.

Column: mmc3.xlsx-Table_S3-Unnamed_63
Genes (1121): A2ML1, AAK1, ABAT, ABCA10, ABCA5, ABCA6, ABCC3, ABCG5, ABHD1, ABHD3, ABTB1, ACCSL, ACOX1, ACSM4, ADAD1, ADAM18, ADAM32, ADAM8, ADAMTS19, ADAMTSL3, ADCY2, ADCY8, ADCYAP1R1, ADGRG4, ADGRG6, ADGRL2, ADH1B, ADIG, ADRA2A, AFAP1L2, AGRP, AHI1, AHNAK2, AHR, AHRR, AK7, AKAP5, AKNA, AKR1C2, AKR1E2, ALDH16A1, ALDH1L2, AMER3, AMH, AMOTL1, AMY2A, ANK1, ANKK1, ANKRD1, ANKRD13A, ANKRD2, ANKRD31, ANKRD35, ANKRD36, ANKRD36C, ANKRD39, ANKRD42, ANKRD55, ANO5, ANTXR1, ANXA13, ANXA4, AOC3, AP3S2, APOB, APOBEC3H, ARAP3, ARG2, ARHGAP6, ARID3C, ARL4C, ARL6IP5, ARR3, ART1, ART4, ARTN, ARX, ASAH2, ASB10, ASB15, ASIC5, ASPG, ASTN2, ATP6V1B2, ATP6V1F, AVPI1, AZU1, BAAT, BACH1, BAG2, BAIAP3, BBS5, BCKDHA, BCL11A, BEND4, BEND6, BEST4, BFSP1, BICD1, BIRC3, BLM, BLVRA, BPIFB1, BPIFB4, BRAT1, BRI3BP, BTBD16, C11orf16, C11orf21, C11orf97, C16orf54, C17orf107, C18orf32, C19orf44, C1QTNF2, C1orf116, C1orf167, C1orf226, C20orf202, C20orf204, C2CD4A, C2orf78, C3orf49, C3orf80, C4BPA, C4BPB, C4orf17, C5orf52, C7orf78, C8G, CA1, CA13, CA3, CABLES1, CABP5, CACNA1A, CACNA1G, CACNA2D2, CACNA2D3, CACNG1, CACNG2, CACNG3, CACNG4, CACNG8, CADPS, CALB1, CALML6, CAMK1G, CAMK2N2, CAPN12, CAPN6, CASQ1, CATSPER1, CBFA2T3, CBLN4, CBY2, CCDC136, CCDC61, CCDC83, CCDC86, CCDC88B, CCL27, CCNE1, CCNJL, CD163L1, CD274, CD300E, CD3G, CDC20B, CDC25B, CDC45, CDH1, CDH12, CDH13, CDH26, CDH3, CDH7, CDH8, CDH9, CDHR5, CDK15, CDKN3, CDX1, CEACAM4, CEACAM6, CELA3B, CEMIP2, CFAP20DC, CFAP298-TCP10L, CFAP46, CFAP61, CFAP90, CFAP91, CHD5, CHRM2, CHRM3, CHRNA10, CHRNA9, CHST15, CHST6, CIART, CIB4, CIBAR2, CIMIP1, CIMIP2C, CIPC, CITED1, CKMT1B, CKMT2, CLCA1, CLCA2, CLEC1B, CLNK, CLRN2, CLTRN, CLVS2, CMTM8, CNNM1, CNTN4, CNTNAP1, CNTNAP2, COL19A1, COL25A1, COL2A1, COL7A1, CORO2B, CORO6, CPA3, CPEB1, CPLX1, CPLX2, CPN1, CPNE5, CPO, CR1L, CRACDL, CRHBP, CRIP1, CRISP1, CRYBA2, CRYBG1, CSTA, CTF1, CTNNA2, CTSD, CXCL13, CXCL16, CXCR2, CXorf58, CYGB, CYP17A1, CYP19A1, CYP1A1, CYP1A2, CYP26A1, CYP2C8, CYP2D6, CYP2F1, CYP2S1, CYP4Z1, CYP51A1, CYP7A1, CYP8B1, CYTH3, DAB1, DAPK1, DAPL1, DCAF12L2, DCT, DDX19B, DECR1, DEFB131A, DEFB134, DEFB135, DENND2B, DEPDC1, DERL3, DGKD, DGKE, DIPK2A, DIRAS1, DIRAS3, DKK2, DLEU7, DLX1, DLX2, DLX4, DLX6, DMD, DMRTC1B, DNAAF11, DNAH9, DNAI7, DNM1, DNMBP, DOCK11, DPP6, DPYS, DRC1, DSC1, DTNB, DUSP3, DYDC1, DYNLL2, DYNLT3, DYTN, EDC4, EDNRA, EEF1AKMT2, EFCAB9, EFHD2, EGF, EIF4E1B, EIF5A2, ELAVL2, ELF3, ELFN1, EMB, EMILIN2, EML5, ENTPD3, ENTPD8, EPHA1, EPHA6, EPHA7, EPHB6, EPHX4, EPS8L2, EPSTI1, ERICH3, ESYT3, ETNK2, EXOC1L, EYS, F2RL1, FADS6, FAIM2, FAM110B, FAM110C, FAM131B, FAM135B, FAM184B, FAM209A, FAM20A, FAM217B, FAM228A, FAM25A, FAM3D, FAM43A, FAM43B, FAM86B1, FAM89A, FARP1, FBLIM1, FBXO17, FCHSD1, FFAR4, FGF7, FGF8, FGFBP2, FIBCD1, FLNC, FLRT3, FLT3, FNDC7, FNDC8, FOCAD, FOSB, FRAS1, FRMD3, FSTL1, FSTL3, FUOM, FURIN, FXYD6-FXYD2, FZR1, GABRP, GAD1, GAD2, GALR3, GARIN2, GAST, GBP2, GBP4, GBP5, GBP7, GCGR, GCM1, GCM2, GFPT2, GIT2, GJA3, GLIPR1, GLT1D1, GMCL1, GMPPB, GMPR, GNB5, GNG10, GNRH2, GPC6, GPD1, GPR19, GPR3, GPR61, GPR83, GPR84, GPRASP1, GPRASP2, GPRIN3, GRIA3, GRID2, GRIK1, GRIK2, GRIK3, GRIN1, GRIN3A, GRIP1, GRK1, GRM1, GRXCR1, GSDMA, GSG1L2, GUCY2C, GXYLT2, GZMA, GZMM, H4C16, HACD4, HAO1, HAS3, HAUS3, HAUS4, HCCS, HCN1, HCN4, HCRT, HDAC9, HEG1, HELB, HERC6, HERPUD2, HIPK4, HNF4A, HNMT, HPCAL4, HPDL, HRH1, HS3ST1, HSPA12A, HSPBP1, HTR1A, HTR1B, HTR1D, HUNK, HYAL4, ICA1, IFIT1, IFNLR1, IGF1, IGFBP6, IGSF9B, IL10, IL10RA, IL11, IL18RAP, IL22RA2, IL2RB, IL36B, IL4I1, ILDR2, IMPG1, INHA, INHBE, INMT, INO80C, INPP4A, INSC, INSL3, INSL6, INSYN1, INSYN2A, IQCE, IQCN, IQSEC1, IRS1, IRX6, ITGA1, ITGA9, ITGB5, ITGB6, JAK2, JHY, JMJD7-PLA2G4B, JPH1, KCNA2, KCNA3, KCNAB2, KCNB1, KCNC1, KCND1, KCNIP1, KCNJ1, KCNJ5, KCNK18, KCNK2, KCNK3, KCNQ4, KCNS2, KCNT1, KCTD15, KCTD19, KCTD8, KIAA1217, KIF12, KIF23, KIF26B, KIF4B, KLF1, KLF5, KLHL33, KLHL5, KLK2, KLRF2, KRT15, KRT222, KRT23, KRTAP5-10, KRTAP5-2, KRTAP5-9, L3MBTL4, LAIR2, LAMC3, LCN2, LCP2, LDLRAD1, LDLRAD2, LETM2, LGALS2, LGMN, LHX6, LIN28A, LINGO3, LIPC, LPAR1, LRATD1, LRIT3, LRP1B, LRP8, LRRC10B, LRRC2, LRRC36, LRRC52, LRRC56, LRRC8E, LRRK2, LRRN4, LRTM1, LRTM3, LURAP1L, LYZL1, MAD1L1, MAF, MAFA, MAFB, MAFK, MAGEE1, MAGEL2, MAN1A1, MAP1LC3B2, MAP3K21, MAP3K9, MAPK13, MARCHF11, MARCHF4, MBD3L1, MBOAT4, MCHR1, MCUB, MDH1B, MEOX1, METTL24, MFAP5, MGAT4A, MGAT4C, MGAT5B, MICAL2, MINAR2, MISP, MITF, MKNK1, MKX, MLANA, MMP17, MMP23B, MMP9, MNX1, MOGAT3, MORN5, MOS, MPDZ, MPP7, MRAP2, MREG, MRGPRX2, MRLN, MS4A15, MSC, MST1R, MT4, MTCL1, MTHFD2, MTMR11, MTNR1B, MTUS2, MUC13, MYADML2, MYO1A, MYO5B, MYOC, MYRFL, MYRIP, NAALAD2, NAALADL1, NALCN, NANOGNB, NAP1L2, NAP1L5, NBN, NCOA2, NEFH, NEK5, NELL1, NET1, NETO1, NETO2, NGF, NHSL2, NIPAL3, NLRP11, NLRP13, NMU, NOS1, NOS1AP, NOS2, NOTUM, NOXO1, NPAS1, NPHS2, NPIPB8, NRIP1, NRIP2, NRIP3, NRSN1, NRXN3, NT5C1A, NTN4, NUDT7, NUGGC, NUTM2F, NUTM2G, NXPH1, NXPH2, OAS1, OCIAD2, OCRL, OLFML1, OOSP2, OPRD1, OPRK1, OPRM1, OR13A1, OR2AJ1, OR2D2, OSBPL10, OSCAR, OSCP1, OTOF, OTOP3, OVCH1, OXR1, OXT, OXTR, P2RY11, PABPC1L2A, PABPC1L2B, PACRG, PAK5, PAM, PANK1, PAPPA, PAQR5, PARVB, PASD1, PATE1, PAWR, PBOV1, PCDH1, PCDH11X, PCDH11Y, PCDH15, PCGF1, PCGF5, PCLO, PCNX2, PCSK5, PCYOX1L, PDCL2, PDE1A, PDE1C, PDE8B, PDGFRL, PDIA2, PDK3, PECR, PHACTR2, PHF20L1, PIEZO2, PIK3CD, PINX1, PIP5K1B, PIP5KL1, PITPNC1, PKHD1, PKIB, PLA2G2C, PLA2G4D, PLA2G4E, PLA2R1, PLAGL1, PLAU, PLCB1, PLCD3, PLCH1, PLD6, PLGRKT, PLOD2, PLXNA2, PNMA2, PNOC, POLA1, POTED, POTEF, POTEG, POU6F1, PPARG, PPFIBP2, PPL, PPP1R13B, PPP4R4, PRCD, PRDM1, PRDM7, PRDX4, PRICKLE3, PRKAG3, PRKCG, PRKX, PRLR, PROK1, PROM1, PRRG3, PRRT4, PRSS27, PRSS3, PRSS51, PRSS56, PSG1, PSG5, PTCRA, PTGES3L-AARSD1, PTPRH, PTPRN, PTPRR, PTPRU, PYGL, PYGO1, PYY, QPCT, R3HDML, RAB27B, RAB31, RAB3B, RAB3C, RAB3IP, RABGEF1, RAD21L1, RAD51AP2, RAI1, RAI2, RALGPS2, RALYL, RANBP17, RAPGEF4, RAPSN, RASGRF2, RBFOX1, RBM11, RBM44, RBM7, RBMS1, RBMS3, RBP4, RBPJL, RCAN2, RCAN3, RCVRN, RELN, REN, RENBP, REPS2, RERG, RFPL1, RFPL3, RGPD4, RGPD6, RGS6, RGS7BP, RHBDL1, RHOXF1, RHPN1, RIBC2, RIIAD1, RIMS2, RLN1, RLN2, RNASEL, RNF144B, RNF152, RNF157, RNF183, RNF31, ROBO1, ROBO2, ROPN1L, ROR1, ROR2, ROS1, RP1, RPAP3, RPE65, RPEL1, RPH3A, RPP25, RSPH6A, RSPO1, RSPO2, RSPO3, RTP5, RUBCN, RUMY2, RUNX1T1, RWDD2B, RXFP3, RYR2, S100A10, S100A12, S100A7, SAA1, SAA4, SACK1B, SAG, SAMD9, SARNP, SCARA5, SCGB1A1, SCN1B, SCN2B, SCPPPQ1, SCT, SCUBE2, SEC14L4, SELP, SEMA6A, SERF1A, SERGEF, SERPINB7, SERPING1, SETD7, SFRP5, SGPP1, SGTB, SH2D5, SH3PXD2A, SHH, SHISA6, SI, SIAH3, SIDT1, SIM2, SKA3, SKOR1, SKOR2, SLC12A8, SLC13A2, SLC16A14, SLC22A13, SLC22A14, SLC22A16, SLC24A2, SLC24A3, SLC24A4, SLC25A34, SLC25A41, SLC26A8, SLC29A1, SLC2A11, SLC2A7, SLC35G5, SLC47A1, SLC4A9, SLC7A14, SLC7A8, SLC8A3, SLC9A2, SLC9A4, SLC9A7, SLITRK3, SLPI, SMC2, SMIM1, SMIM10L2A, SMIM24, SMLR1, SMN1, SMR3B, SNAP25, SNPH, SNRPN, SOAT2, SORBS2, SOST, SOX1, SOX6, SP110, SPA17, SPACA7, SPAM1, SPATA2, SPATA6L, SPATS2L, SPDYC, SPEF1, SPMIP10, SPMIP9, SPOCK1, SPOCK3, SPRED3, SPRY4, SRRM3, SST, SSX2IP, ST14, ST6GALNAC5, ST8SIA1, ST8SIA3, STAC2, STAR, STK32A, STRIT1, STXBP6, SUN3, SUSD2, SYNDIG1L, SYNPR, SYT9, TAC1, TACC2, TAFA3, TANC1, TANGO6, TAS2R5, TAS2R7, TASP1, TBC1D24, TBC1D4, TBPL2, TCAF2, TCN1, TCP10L, TEF, TEKTIP1, TENM1, TENM2, TENM3, TERB2, TESMIN, TEX30, TGIF2-RAB5IF, THRSP, TIAM1, TIGD2, TIMP2, TLCD2, TLCD4, TLE2, TLE6, TLN2, TM4SF5, TMC4, TMCC3, TMCO5A, TMEM17, TMEM170A, TMEM171, TMEM182, TMEM184A, TMEM200C, TMEM207, TMEM220, TMEM221, TMEM231, TMEM236, TMEM253, TMEM256, TMEM47, TMEM71, TMEM82, TMEM86B, TMEM97, TMIE, TMPRSS13, TMTC1, TNFRSF11A, TNFRSF18, TNFRSF9, TNFSF11, TNFSF15, TNNI3, TNNT1, TOGARAM2, TOP1MT, TOX, TOX2, TP53AIP1, TPH2, TPPP2, TPRX2, TPST2, TRANK1, TRARG1, TRHDE, TRIM14, TRIM25, TRIM49D1, TRIM67, TRMT112, TRPA1, TRPC7, TRPV4, TSHZ3, TSPYL2, TSPYL4, TTC29, TTC39A, TTC8, TTYH3, TUBB1, TUFT1, TVP23C, UBASH3B, UBE2C, UBTD2, UBXN10, UMODL1, UNC13C, UNC80, UPB1, URAD, URGCP-MRPS24, USP44, VAMP1, VAT1L, VAV2, VAX1, VCX, VCX3A, VGF, VILL, VSNL1, VSTM2A, VSTM2B, VSTM5, VWA5A, WASF3, WDR72, WDR87, WFDC11, WFDC6, WFDC8, WFDC9, WLS, WNT10A, WNT7A, WNT7B, WNT9B, WSCD2, XCL1, XKR3, XKR4, ZACN, ZC2HC1B, ZDHHC18, ZFP41, ZFP92, ZFYVE9, ZMYND12, ZMYND15, ZNF124, ZNF215, ZNF343, ZNF467, ZNF518B, ZNF544, ZNF597, ZNF618, ZNF679, ZNF792, ZP4, ZSCAN10, ZYX

Column: mmc3.xlsx-Table_S3-Unnamed_72
Genes (1159): A2M, A4GALT, AADACL4, ABCB1, ABCB4, ABCC6, ABCG2, ABI3, ABLIM1, ABLIM3, ACE, ACER2, ACR, ACSL5, ACTN4, ACVR1, ACVRL1, ADAD2, ADAM15, ADAMTS1, ADAMTS9, ADAMTSL2, ADCY4, ADGRA2, ADGRF5, ADGRG6, ADGRL4, ADIPOR2, ADIRF, ADM, ADPRH, AFAP1L1, AFAP1L2, AFF1, AGFG1, AGR3, AHNAK, AIF1L, AIRE, AKAP12, ALPK3, ALPL, ALS2CL, AMDHD1, ANGPT2, ANKRD37, ANO2, ANXA1, ANXA3, ANXA5, ANXA9, AP1M2, AP3S1, APCDD1, APLN, APLNR, APOBEC3D, APOL1, APOL3, APOL4, APOL6, APOLD1, AQP5, ARAP3, ARFGEF2, ARHGAP18, ARHGAP27, ARHGAP29, ARHGAP31, ARHGEF10, ARHGEF15, ARHGEF19, ARHGEF35, ARID5A, ARL4A, ARMS2, ARPC1B, ARR3, ART1, ASB9, ASGR2, ASMT, ATF3, ATOH8, ATP10A, ATP11A, ATP7B, ATP8B3, B2M, B4GALT1, BACE2, BAMBI, BATF2, BBS9, BCAM, BCAR3, BCL2L1, BCL6B, BEND7, BEST2, BHLHE40, BMP6, BORCS7, BSG, BST2, BTBD19, BTG2, BTNL8, BTNL9, C1orf54, C20orf202, C2CD2, C2CD4B, C6orf58, C8orf58, C9, CA4, CA5A, CABP4, CADPS2, CALCRL, CALHM2, CALHM4, CALHM5, CARD10, CARD6, CARD8, CASKIN2, CASP10, CASP4, CASP8, CASS4, CAV1, CAV2, CAVIN1, CAVIN2, CAVIN3, CCDC102A, CCDC141, CCDC42, CCDC50, CCDC60, CCDC68, CCDC69, CCDC88C, CCL17, CCL2, CCL20, CCM2L, CCN1, CCN2, CCND1, CCND3, CCNL1, CCNY, CCRL2, CD109, CD244, CD27, CD2AP, CD320, CD34, CD40, CD52, CD55, CD58, CD59, CD7, CD93, CD99, CDA, CDC14A, CDC42EP2, CDC42EP5, CDC45, CDC50B, CDH5, CDK2, CDKN2B, CDYL2, CEBPD, CELA3A, CEMIP2, CEP112, CETP, CFAP45, CFH, CFI, CFLAR, CGNL1, CHAT, CHMP4C, CHST14, CHST4, CIDEB, CIMAP1B, CIMAP1D, CIMAP2, CIMIP2B, CIPC, CKS1B, CLDN5, CLDN7, CLDN9, CLEC14A, CLEC1A, CLEC2B, CLEC6A, CLIC2, CLIC3, CLIC4, CLIC5, CMPK2, CMTM3, CMTM8, CNKSR3, CNN2, CNOT6L, CNOT8, CNTLN, COBLL1, COL18A1, COL4A1, COL4A2, COL6A5, COPZ2, COX8A, CPD, CPNE8, CPT1A, CRACR2B, CRIM1, CRIP1, CRYBB3, CRYBG1, CSRNP1, CTBP2, CTBS, CTDNEP1, CTDSP1, CTHRC1, CTLA4, CTNNB1, CXCL12, CXCL2, CXCL5, CXCL8, CXCR2, CYP24A1, CYP2F1, CYP4B1, CYP4F12, CYSLTR1, CYSLTR2, CYYR1, DAB2, DAB2IP, DACT2, DCBLD1, DCST2, DDX60, DDX60L, DEGS2, DENND2C, DENND2D, DENND3, DEPP1, DERA, DGKH, DIO3, DIPK2B, DLL1, DLL4, DMRTA1, DOCK1, DOCK6, DOCK9, DPEP1, DPEP2, DRAM1, DSP, DTX3L, DUSP1, DUSP5, DUSP6, E2F2, EBF1, ECSCR, ECT2, EDAR, EDN1, EDN3, EFCC1, EFNA1, EFR3B, EGFL7, EGLN1, EGR1, EHD2, EHD4, ELF1, ELF4, ELK3, ELOVL7, EMCN, EMILIN2, EML1, EML3, EMP1, EMP2, ENG, ENTPD1, EOGT, EPAS1, EPB41L4A, EPHA2, EPHB4, EPN3, EPS8L2, EPSTI1, ERAP2, ERG, ERICH4, ERVMER34-1, ESAM, ESYT2, ESYT3, ETS1, ETS2, ETV7, EVA1A, EVA1B, EVA1C, EXOC3L1, EXPH5, F11R, F2RL2, FAM110D, FAM111A, FAM124B, FAM167B, FAM180A, FAM25A, FAM43A, FAM78A, FAM89A, FAS, FBP2, FBXL8, FBXO39, FCN3, FCRL1, FCRL6, FES, FGD5, FGD6, FGR, FHL3, FHOD1, FIBCD1, FKBP5, FLI1, FLNB, FLT1, FLT4, FLVCR2, FMNL3, FMO4, FMOD, FN1, FOS, FOSB, FOSL1, FOSL2, FOXC1, FOXF1, FOXF2, FOXL2, FOXO1, FOXP1, FOXQ1, FOXS1, FUT1, FXYD5, FZD4, FZD6, GAB3, GADD45A, GADD45B, GALNT15, GALNT18, GARRE1, GATA2, GATA3, GBP1, GBP2, GBP3, GBP4, GBP6, GCH1, GCNT1, GET4, GGT5, GIMAP1, GIMAP2, GIMAP4, GIMAP5, GIMAP6, GIMAP7, GIMAP8, GIPC3, GJA4, GJC3, GJD4, GNA14, GNAI2, GNG11, GNG5, GNGT2, GPCPD1, GPR146, GPR150, GPR18, GPR85, GRAP, GRAPL, GRB10, GRN, GSDMD, H2AC20, H3-5, HAPLN3, HAUS4, HBA1, HBA2, HBB, HBEGF, HBG1, HDAC7, HEBP2, HEG1, HELZ2, HERC2, HERC5, HERC6, HERPUD1, HES1, HHEX, HHIPL2, HIC1, HIF3A, HIGD2B, HILPDA, HIPK3, HJURP, HLF, HLX, HMCN1, HRCT1, HSPA12B, HSPG2, HTRA3, HYAL1, HYAL2, IAPP, ICAM1, ICAM2, ICAM3, ID1, ID3, IER2, IFI16, IFI27, IFI35, IFI44, IFI44L, IFI6, IFIH1, IFIT1, IFIT2, IFITM2, IFITM3, IFNAR2, IFNGR1, IGF1R, IGFBP3, IGFBP4, IGFBP7, IHH, IHO1, IKBKB, IL12A, IL13RA1, IL15, IL15RA, IL17B, IL18R1, IL1R1, IL1RN, IL32, IL4R, IL6ST, INKA1, INPP5D, INSR, IQCF1, IQGAP1, IRAK3, IRAK4, IRF1, IRF7, ISG15, ISG20, ISM1, ITGA1, ITGA5, ITGA6, ITGB1, ITIH5, ITM2A, ITPKB, ITPRID2, ITPRIP, IZUMO1, JADE3, JAG1, JAM2, JCAD, JUN, JUNB, KANK2, KANK3, KAZALD1, KBTBD2, KCNH6, KCNU1, KDM7A, KDR, KIAA0040, KIF23, KIF26A, KL, KLF11, KLF17, KLF2, KLF4, KLF6, KLHL10, KLHL6, KLRF1, KRTAP5-10, KYNU, LAMA3, LAMA4, LAMA5, LAMB2, LAMC1, LAPTM4A, LATS2, LAX1, LAYN, LBHD1, LCP2, LDLRAD3, LDLRAP1, LEF1, LEPR, LGALS2, LGALS3, LGALS9, LHFPL6, LILRB3, LIM2, LIMK2, LIMS2, LLGL2, LMBR1, LMCD1, LMNTD1, LMO2, LMX1A, LNX2, LPAR6, LRCH1, LRCOL1, LRMDA, LRRC17, LRRC32, LRRC36, LRRC71, LSR, LTB4R, LTBR, LXN, LY6E, LYL1, LYZ, MAFF, MALL, MANSC4, MAOA, MAP3K1, MAP3K11, MAP3K20, MAP3K8, MAP4K2, MARVELD2, MATN3, MBNL1, MBOAT1, MCL1, MCM3, MCM5, MDFIC, MECOM, MEF2A, MEGF6, MFAP2, MFHAS1, MFNG, MFSD2A, MGAT1, MGP, MGST2, MINDY1, MLKL, MMP25, MMRN1, MMRN2, MOV10, MPZL2, MRTFB, MS4A15, MSN, MSRB3, MT1E, MT1F, MT1X, MT2A, MTUS1, MVP, MX1, MX2, MYADML2, MYCT1, MYD88, MYH9, MYL12A, MYL3, MYLK2, MYO10, MYO1E, MYO5C, MYO7B, MYOF, MYRIP, NAA10, NAGS, NAIF1, NAMPT, NAT1, NCR1, NECTIN2, NEDD1, NEDD4, NEDD9, NEK3, NEK7, NES, NET1, NFATC1, NFATC2, NFKB2, NFKBIA, NHERF2, NIBAN2, NID2, NKD1, NKD2, NKG7, NLRC5, NMI, NMUR2, NOD1, NOD2, NOS3, NOSTRIN, NOTCH1, NOTUM, NPIPB12, NPIPB13, NPIPB4, NPIPB5, NPR1, NR3C1, NR4A1, NR5A2, NRP1, NRP2, NUGGC, NUP37, NXN, NXPE2, NYX, OAS1, OAS2, OAS3, OASL, OCLN, OLFML2A, OSMR, PABPC4L, PALD1, PALMD, PAPSS2, PAQR5, PARP12, PARP14, PARP4, PARP9, PARVB, PCDH12, PCK2, PDGFB, PDK4, PDLIM1, PDLIM5, PDXK, PEAR1, PERP, PES1, PGGHG, PGM5, PGR, PHLDB2, PICALM, PIEZO1, PIK3R3, PKN3, PKP1, PLA1A, PLA2G4A, PLAT, PLCB4, PLCG2, PLEKHF1, PLEKHG1, PLEKHG6, PLIN1, PLIN2, PLK3, PLSCR1, PLSCR2, PLSCR4, PLXND1, PMAIP1, PML, PNP, PODN, PODXL, POFUT4, POMP, PON2, PPARD, PPFIBP1, PPIC, PPP1R13L, PPP1R3A, PPP1R3B, PRDM1, PREX2, PRF1, PRKCH, PRKD2, PRKD3, PRND, PROCR, PRODH2, PROM1, PROSER2, PRRG1, PRSS12, PRSS3, PRTG, PRX, PSMB10, PTBP1, PTGES, PTGS2, PTPN12, PTPN14, PTPRB, PTPRG, PTPRM, PXDC1, PXN, PYCARD, PZP, QPCT, RAB13, RAET1E, RAG1, RAMP2, RAMP3, RAP1B, RAPGEF1, RAPGEF2, RASGRP3, RASIP1, RASSF3, RASSF8, RASSF9, RBM20, RBM43, RBMS2, RBMS3, RBP1, RBPMS, RBPMS2, RCSD1, RELB, RELL1, REP15, REST, RGCC, RGPD3, RGPD4, RGS18, RGS3, RGS5, RHBDF1, RHOA, RHOB, RHOBTB1, RHOC, RHOD, RHOJ, RIGI, RIMKLB, RIN2, RNASEK, RNF125, RNF144B, RNF19A, RNF213, RNF222, ROBO4, RP1, RP1L1, RPGR, RPGRIP1, RPH3AL, RRAS, RREB1, RUFY4, RUMY1, RUNDC3B, S100A10, S100A11, S100A12, S100A13, S1PR1, SACK1G, SAMD9, SAMD9L, SARNP, SAT1, SAV1, SBSPON, SCARB1, SCARF1, SCNN1A, SDCBP, SEC14L1, SELE, SELL, SEMA3F, SEMA3G, SERPINB1, SERPINB13, SERPINB6, SERPINE1, SERPINH1, SERTAD1, SGMS1, SGO2, SGPP2, SH2D3C, SH3BP4, SH3TC1, SHANK3, SHC1, SHE, SHLD1, SHROOM1, SHROOM2, SHROOM4, SIGIRR, SIK1, SINHCAF, SIPA1, SIX1, SIX5, SLC10A3, SLC12A4, SLC15A3, SLC16A1, SLC16A14, SLC16A5, SLC16A6, SLC19A3, SLC1A1, SLC1A7, SLC22A5, SLC23A3, SLC24A1, SLC2A1, SLC2A3, SLC30A1, SLC35F2, SLC38A4, SLC38A5, SLC39A10, SLC39A8, SLC40A1, SLC43A3, SLC49A3, SLC52A3, SLC5A4, SLC5A6, SLC6A6, SLC7A1, SLC7A11, SLC7A5, SLCO1A2, SLCO1B1, SLCO2A1, SLCO2B1, SLCO4A1, SLFN11, SLFN12, SLFN12L, SLFN13, SLFN5, SMAD1, SMAD6, SMAD7, SMAD9, SMAGP, SMCO4, SMG1, SMIM10, SMPDL3B, SMTN, SMTNL2, SNED1, SOAT2, SOCS3, SORT1, SOWAHB, SOX13, SOX17, SOX7, SP100, SP140L, SP6, SPAAR, SPARC, SPATA18, SPC25, SPINK2, SPINK4, SPINK8, SPOCK2, SPRR2B, SPTBN1, SPTLC3, SQOR, SRARP, SRGN, SRPX, ST3GAL1, ST3GAL6, ST6GAL1, ST6GALNAC1, ST6GALNAC3, ST8SIA6, STAB1, STARD4, STARD8, STAT1, STAT3, STAT6, STING1, STK10, STK3, STOM, STRA6, STXBP6, SULT1B1, SULT1C2, SULT1C4, SVIL, SWAP70, SYDE1, SYNE2, SYNGR2, SYT15, TACC1, TACR2, TAGLN2, TAMALIN, TANC1, TAX1BP3, TBC1D4, TBX1, TBX21, TBX3, TCF15, TCF7L1, TCN2, TDRD1, TDRD10, TDRP, TEAD2, TEAD4, TEC, TEK, TENT5D, TES, TEX14, TFPI, TFRC, TGFBR2, TGFBR3, TGM2, THBD, THSD1, THSD4, TIE1, TIMP1, TIMP3, TINAGL1, TIPARP, TJP2, TK1, TLE1, TLR4, TM4SF1, TM4SF18, TMC1, TMCC3, TMEM109, TMEM123, TMEM140, TMEM154, TMEM156, TMEM184A, TMEM204, TMEM243, TMEM255B, TMEM37, TMEM44, TMEM45B, TMEM51, TMEM87B, TMEM88, TMOD3, TNFAIP3, TNFAIP8, TNFRSF10A, TNFRSF10B, TNFRSF10D, TNFRSF14, TNFRSF1A, TNFRSF1B, TNFRSF4, TNFRSF9, TNFSF10, TNIP2, TNNT3, TNS1, TNS2, TOP2A, TOR4A, TPM4, TRABD2A, TRAPPC3L, TRAPPC5, TRH, TRIM21, TRIM56, TRIOBP, TRIP10, TROAP, TRPM6, TRPV4, TSLP, TSPAN14, TSPAN4, TSPAN5, TSPAN9, TTLL10, TTN, TUBB6, TWIST1, TWIST2, UACA, UBA7, UBC, UBE2C, UNC13B, UNC5B, UPB1, USP18, USP53, USP54, USP6NL, UTRN, VAMP5, VANGL1, VASP, VAT1, VCAM1, VCL, VEGFC, VIM, VSIG2, VSIR, VWA1, VWA2, VWF, WASF2, WDFY1, WIPI1, WWC2, WWTR1, XAF1, XPNPEP2, YAP1, YBX3, YES1, ZBTB42, ZBTB46, ZC3H12A, ZC3HAV1, ZC3HAV1L, ZFP36, ZFP36L1, ZIC2, ZIC3, ZIC5, ZNF366, ZNF423, ZNF521, ZNF576, ZNF619, ZNF816, ZP1

Column: mmc3.xlsx-Table_S3-Unnamed_73
Genes (1078): A2M, A4GALT, ABCA1, ABCA4, ABCA8, ABCA9, ABCC9, ABCG2, ABTB1, ACOX2, ACSM1, ACSS3, ACTA2, ACTMAP, ACTN4, ACVRL1, ADA, ADAM33, ADAMTS10, ADAMTS15, ADAMTS7, ADAMTSL5, ADAP2, ADCY4, ADCY9, ADGRA2, ADGRD1, ADGRE2, ADGRE3, ADGRE5, ADGRF5, ADIRF, ADORA2B, ADPRH, ADRA2C, AFAP1L2, AGPAT2, AGRN, AHNAK, AHSP, AIPL1, AIRE, AKAP13, ALDH16A1, ALDH3B1, ALG9, ALPK1, ALS2CL, ALX1, ALX3, ALX4, AMOTL1, AMOTL2, AMPD1, ANGPTL3, ANGPTL8, ANKHD1, ANKRD61, ANO3, ANO6, ANPEP, ANTXR2, ANXA2R, ANXA5, APBB2, APLNR, APOBEC2, APOBEC3D, APOBEC3G, APOBR, APOL1, APOL2, APOL3, APOL6, APOLD1, AQP6, ARHGAP10, ARHGAP29, ARHGAP42, ARHGAP6, ARHGDIB, ARHGEF12, ARHGEF15, ARHGEF16, ARHGEF17, ARHGEF19, ARHGEF35, ARHGEF5, ARHGEF6, ARID5A, ARL2, ARPC1A, ARPC1B, ARPC4, ARSL, ASAP2, ASB11, ASB5, ASF1B, ASPN, ASZ1, ATF3, ATP10D, ATP1A2, ATP1A4, ATP2A3, ATP6V1B1, AVPR1A, AWAT1, AXL, B2M, B3GNT2, B4GALNT2, BACH1, BCAM, BCL2, BGN, BLTP1, BMP1, BMP4, BNC1, BNIP5, BPI, BRCA2, BRMS1, BSG, BST1, BST2, C11orf96, C14orf39, C16orf78, C16orf89, C1QTNF1, C1QTNF7, C1orf54, C20orf202, C2CD2, C2orf78, C9orf153, CA2, CA4, CACHD1, CACNA1C, CAGE1, CALCRL, CALD1, CALHM2, CALHM5, CAPG, CARD10, CASKIN2, CASP4, CASQ2, CAST, CAV1, CAV2, CAVIN1, CAVIN2, CAVIN3, CBLN3, CCDC102A, CCDC102B, CCDC116, CCDC141, CCDC3, CCDC42, CCDC63, CCDC8, CCDC83, CCDC89, CCM2L, CCN1, CCN5, CCND1, CCRL2, CD151, CD19, CD2, CD248, CD300A, CD300E, CD302, CD34, CD38, CD4, CD40, CD44, CD58, CD80, CD9, CD99, CDC42EP1, CDC42EP5, CDC50B, CDH6, CDK2, CEBPB, CECR2, CENPP, CETP, CFH, CFHR2, CFLAR, CHIA, CHIT1, CHST14, CILP, CLDN7, CLEC11A, CLEC2B, CLIC4, CLMN, CLTCL1, CLTRN, CLYBL, CMKLR1, CNGA1, CNN2, CNN3, CNOT12, CNTN6, COBLL1, COL14A1, COL18A1, COL1A2, COL27A1, COL3A1, COL4A1, COL4A2, COL4A3, COL4A4, COL5A2, COL5A3, COL6A1, COL6A2, COL9A1, COLEC11, COLEC12, COX4I2, COX7A1, COXFA4L2, CPM, CPPED1, CPQ, CPS1, CPT1A, CRACR2B, CRIM1, CRIP1, CRISPLD2, CRYBG3, CSF1, CSNK1A1L, CSPG4, CTDSP1, CTSZ, CXCL8, CYB5R3, CYBA, CYBRD1, CYP3A4, CYP7B1, CYSLTR1, CYSLTR2, CYTH3, DAAM2, DCBLD1, DCN, DDIT4L, DDR2, DEFB124, DEGS2, DENND1C, DENND2A, DENND2B, DENND2C, DEPP1, DES, DHODH, DIO1, DIO3, DISC1, DISP1, DLC1, DMRT3, DNAJC15, DNAJC22, DNMBP, DOCK6, DPPA4, DRAM1, DRC12, DSE, DTX3L, DUOX2, DUXA, DZIP1L, E2F2, EBF1, EBF3, ECE1, ECM2, ECRG4, ECSCR, EDNRA, EFEMP2, EFHD1, EGFLAM, EGR1, EHD2, EIF4EBP2, ELF3, ELMO3, EMCN, EMILIN1, EMP2, EMP3, ENDOD1, ENPEP, ENTREP1, EPAS1, EPB41L4A, EPHA2, EPHB4, EPS8, EPS8L1, EPSTI1, ERBB2, ERP27, ESAM, ETS1, ETV7, EVA1B, EVA1C, EVC, EXOC3L1, F10, FAM111A, FAM114A1, FAM117A, FAM162B, FAM180A, FAM209A, FAM20A, FARP2, FAS, FBLN1, FCGRT, FCRL3, FERMT2, FGF1, FHL5, FHOD1, FILIP1L, FKBP10, FLNA, FLT1, FLVCR2, FMO1, FMO2, FMO3, FMO4, FMOD, FN1, FNDC3B, FOS, FOSB, FOXC1, FOXC2, FOXD1, FOXD2, FOXF1, FOXF2, FOXL1, FOXN4, FOXP1, FOXQ1, FOXS1, FRK, FRMD3, FRMD6, FRZB, FSTL1, FUOM, FYCO1, FZD1, FZD10, FZD2, FZD7, FZD9, G6PC2, GAB3, GABRE, GATA2, GATA6, GATAD2A, GBP1, GBP3, GBP4, GCNT2, GDF5, GEM, GEN1, GGT1, GGT5, GHR, GIMAP6, GIPC3, GJA4, GJC1, GLIPR2, GNAT2, GNG11, GNG12, GNG5, GNRH1, GOLGA8N, GPC5, GPER1, GPR157, GPR171, GPRC5C, GPX3, GPX8, GRAMD2B, GRAPL, GRK5, GRM3, GRM8, GSDMD, GUCY1A1, GUCY1A2, GUCY1B1, GYPC, H2AJ, HEBP2, HELZ2, HEPH, HES4, HEY2, HEYL, HHEX, HIC1, HIGD1B, HIP1, HLX, HMG20B, HNMT, HRC, HSD3B7, HSPA12B, HSPB1, HSPB7, HTR1F, HTRA3, HVCN1, ICAM2, IDO1, IFI27, IFI44, IFI44L, IFIH1, IFITM2, IFITM3, IGF2, IGF2R, IGFBP7, IHO1, IL13RA1, IL17B, IL1R1, IL32, IL40, IL4R, IMMP2L, INPP4B, INSL3, IRAG1, IRF1, IRF7, ISG15, ISM1, ISYNA1, ITGA1, ITGA10, ITGA4, ITGA7, ITGB5, ITIH2, ITIH5, ITPKB, ITPRIP, JAG1, JAK1, JAML, JPH2, JUN, KANK2, KANK3, KCNE3, KCNE4, KCNJ8, KCNMB1, KCTD9, KDELR3, KIAA0040, KIRREL1, KITLG, KL, KLF11, KLF2, KLF4, KLF6, KLF9, KLHDC8B, KLHL10, KLHL30, KLLN, L1TD1, LAG3, LAMA2, LAMA4, LAMB2, LAMC1, LAMC3, LATS2, LAX1, LBH, LCAT, LCP2, LDLRAD3, LDLRAP1, LEF1, LGALS1, LGALS3BP, LHFPL6, LILRB3, LMNA, LMOD1, LMX1B, LOC107986837, LPL, LPP, LRCOL1, LRP10, LRRC32, LRRC69, LRRC71, LTBR, LUM, LURAP1L, LY6K, LZTS1, MAFA, MAML2, MAP1LC3C, MAP3K20, MAP7D3, MAPKAPK2, MARVELD1, MBD3L1, MBNL3, MBOAT1, MCAM, MCM10, MDFI, MDFIC, MED18, MEI1, MELTF, MFGE8, MGLL, MGP, MMP14, MMP15, MMP21, MMRN2, MNDA, MNX1, MOCS1, MPPED2, MPRIP, MPZ, MRC2, MRGPRF, MSC, MSLN, MSN, MSRB3, MUC16, MUC5B, MX1, MXRA5, MXRA8, MYADM, MYBL2, MYCBP, MYCT1, MYF6, MYH9, MYL12A, MYL3, MYL9, MYLK, MYLK2, MYO15B, MYO1B, MYO1C, MYOF, MYOM1, NAALADL1, NAB1, NAGA, NAXD, NBEAL1, NECTIN2, NEK7, NEMP2, NEURL1B, NFATC4, NHERF1, NHERF2, NHSL2, NIBAN1, NIBAN2, NID1, NID2, NKD1, NKX6-1, NMI, NODAL, NOS3, NOSTRIN, NOTCH1, NOTCH3, NR1I2, NR2F2, NR3C1, NRIP2, NRP2, NT5DC2, NTN4, NTRK1, NUPR1, NXN, OAF, OAS2, OBSCN, OCM2, OLAH, OLFML1, OLFML2A, OLFML3, OR7A5, ORAI3, OSMR, OTOP3, OXER1, P2RY14, PABPC4L, PAG1, PALD1, PAPSS2, PARD3, PARD3B, PARD6G, PARP12, PARP14, PARP15, PARP9, PARS2, PARVA, PAWR, PCBP3, PCCA, PCDH12, PCDH18, PCOLCE, PCOLCE2, PDE3A, PDE4C, PDE5A, PDE7B, PDE8A, PDE8B, PDGFRB, PDLIM1, PDLIM7, PDZD2, PEAK1, PEAR1, PEX19, PGF, PGGHG, PGR, PHETA2, PHLDB2, PHLDB3, PIK3AP1, PIK3CD, PITPNM2, PKN3, PKP3, PLA2R1, PLAC9, PLCB4, PLCE1, PLCL1, PLEKHA2, PLEKHA4, PLEKHG2, PLEKHG3, PLEKHH2, PLEKHH3, PLIN1, PLOD1, PLP2, PLSCR1, PLSCR4, PLTP, PLXDC1, PMAIP1, PMEPA1, PMP22, POGLUT3, PPARGC1B, PPFIBP2, PPIAL4G, PPP1R12A, PPP1R15A, PPP1R36, PPP1R3B, PPP2R1B, PRDM9, PRELP, PRF1, PRKCH, PRKD3, PRKG1, PRMT2IP, PRRX1, PRSS57, PRXL2C, PSMA2, PSMA8, PSMB10, PSMD9, PSME1, PSTPIP2, PTEN, PTER, PTGDR2, PTGIR, PTH1R, PTN, PTPN14, PTPRK, PXDNL, RAB20, RAB5C, RADIL, RARRES2, RASGRP2, RASL11A, RASL12, RASSF1, RBM20, RBM34, RBM43, RBMS1, RBMS2, RBMS3, RBPMS, RBPMS2, RCSD1, RELL1, REM1, RERGL, REST, RFTN1, RGL3, RGPD4, RGS4, RGS5, RGS6, RHBDF1, RHOB, RHOC, RHOJ, RHPN2, RIPOR3, RNF135, RNF152, ROBO4, ROCK1, ROR1, RORA, RPL17-C18orf32, RRAD, RRAS, RREB1, RRM2, RSU1, RUNX3, S100A11, S1PR3, SAMD9, SAMD9L, SAV1, SCARB1, SCARF2, SCN4B, SDC2, SDHD, SEC14L6, SELENBP1, SEMA3G, SEMA5A, SERINC5, SERPINB1, SERPINB8, SERPINE1, SERPING1, SERPINH1, SERTAD1, SESN3, SFTPB, SGCA, SGIP1, SH2B3, SH2D2A, SH2D3A, SH2D3C, SH3RF1, SHE, SIGIRR, SIK1, SIPA1, SIRAL2, SIRPG, SIX1, SIX4, SIX5, SKA1, SLAMF6, SLC12A2, SLC12A4, SLC12A7, SLC13A1, SLC15A3, SLC16A12, SLC19A1, SLC20A2, SLC23A3, SLC2A12, SLC2A4, SLC30A10, SLC35D2, SLC38A11, SLC38A2, SLC40A1, SLC43A1, SLC43A3, SLC4A11, SLC51B, SLC6A1, SLC6A12, SLC6A13, SLC9A1, SLFN12, SLFN13, SMAGP, SMC4, SMIM10, SMOC2, SMTN, SNAI2, SNRK, SNTB1, SNX18, SNX33, SOD3, SORBS3, SOX13, SP100, SP110, SP140L, SPAAR, SPARC, SPATA18, SPATA21, SPATA22, SPATC1, SPECC1, SPO11, SPON2, SPR, SPRY1, SPSB4, SQOR, SRPX2, SSC5D, STAC, STAMBPL1, STARD6, STARD8, STARD9, STAT6, STC2, STING1, STK24, STK3, STN1, STOM, STOML3, STX11, SUCLG2, SULT1C4, SULT1E1, SUSD2, SVIL, SWAP70, SYDE1, SYNE2, SYNM, SYNPO2, SYTL2, TACC1, TAGLN, TAGLN2, TARM1, TBL1X, TBL1Y, TBX1, TBX15, TBX18, TBX2, TBX3, TBXA2R, TCF15, TCF7L1, TCIRG1, TDRD1, TDRP, TEAD1, TEAD2, TEAD3, TEAD4, TES, TESC, TFAP2A, TFPI, TFPI2, TGFB1I1, TGFBI, TGFBR2, TGM2, THBS1, TIMP1, TIMP3, TIMP4, TINAGL1, TIPE1, TJP1, TLE1, TLN1, TLR3, TLR8, TM6SF2, TMC4, TMC6, TMCO2, TMCO4, TMEM109, TMEM176A, TMEM200B, TMEM204, TMEM238L, TMEM273, TMEM45A, TMEM45B, TMEM51, TMEM71, TMEM88, TMOD3, TMT1B, TNFAIP3, TNFAIP8, TNFRSF10D, TNFRSF12A, TNFRSF14, TNFRSF1A, TNFRSF1B, TNFRSF21, TNFRSF4, TNIP2, TNK1, TNS1, TNS2, TOPAZ1, TOR4A, TP53I3, TP63, TPM2, TPM4, TPPP3, TRABD2B, TRIB2, TRIM21, TRIM56, TRIM62, TRIM68, TRIML1, TRIP10, TRIP6, TRPC3, TRPC6, TRPV2, TSC22D3, TSPAN12, TSPAN32, TSPAN4, TSPAN9, TSPYL6, TTC23, TTN, TUBB6, UACA, UBA2, UBA7, UBL4B, UGT2B17, UNC5B, UNC93B1, UPB1, USP12, UST, UTRN, VAMP5, VANGL1, VASN, VASP, VAX2, VCL, VGLL3, VIM, VNN2, VSIG2, VSTM4, WASF2, WDFY4, WDR83OS, WIPI1, WNT6, WTIP, WWTR1, XAF1, YAP1, YBX3, ZAP70, ZBTB46, ZC3H12A, ZEB1, ZFHX3, ZFP36L1, ZIC1, ZIC2, ZIC4, ZNF217, ZNF263, ZNF442, ZNF597, ZNF676, ZNF703, ZNF728, ZNF816, ZNF844, ZP1
